Paper: PMC9275142
Gene lists read by software from the paper's tables and supplementary files (Rummagene). Names were converted to human gene symbols, whatever the organism studied; row order is not kept.

Column: 13046_2022_2410_MOESM6_ESM.xlsx-工作表1-CTGF
Caption: Additional file 6
Genes (43): ATXN3, OTUD1, OTUD4, PRPF8, STAMBP, STAMBPL1, UBL3, UBL5, UBTD1, UBTD2, UCHL3, UCHL5, UCK2, UFD1, USP11, USP14, USP15, USP17L2, USP20, USP22, USP24, USP25, USP27X, USP3, USP31, USP33, USP35, USP36, USP37, USP38, USP39, USP4, USP40, USP42, USP43, USP44, USP47, USP5, USP54, USP6, USP8, USPL1, ZRANB1

Column: 13046_2022_2410_MOESM6_ESM.xlsx-工作表1-CTGF_1
Caption: Additional file 6
Genes (44): BAP1, CCNF, COPS5, FBXO8, JOSD1, MPND, OTUB1, OTUB2, OTUD5, OTUD6B, OTUD7A, OTUD7B, PAN2, PSMD14, SENP2, UBL4A, UBR1, UCHL1, UEVLD, USP1, USP10, USP12, USP13, USP16, USP18, USP19, USP2, USP21, USP28, USP29, USP30, USP34, USP45, USP46, USP48, USP49, USP50, USP51, USP53, USP7, USP9X, USP9Y, VCPIP1, YOD1
